Paper: PMC3511806
Gene lists read by software from the paper's tables and supplementary files (Rummagene). Names were converted to human gene symbols, whatever the organism studied; row order is not kept.

Column: 1750-9378-7-7.nxml--GENE_NAME
Caption: to identify molecular signatures of the innate immunity compartment related to HCV infection (Table **1**)  Differentially expressed genes identified in listed studies on liver tissues from chronic HCV patientsFolkers et al.[[114]]IFNAR1IRF1LAIR1LEAP2LILRA1LILRA4LILRA5LILRB2LILRB3LILRB4MAP4K2PSMB4RFX5TRIM22TRIM34Khalid et al.[[138]]CCR4CXCL10HLA DQβ1HLA DQχ1IFI16IGLLIL2RALGALS3SCYA19SGKBlackham et al.[[139]]CXCL1CXCL16CXCL2CXCL3CXCL5CXCL6IL-8IRF9MASP1MBL2MX1SOCS2SOCS3De Giorgi et al. [[128]]B2MCD7HLAFIFI27OASLPSMB9PSME2STATTAP1
Genes (44): B2M, CCL19, CCR4, CD7, CXCL1, CXCL10, CXCL16, CXCL2, CXCL3, CXCL5, CXCL6, HLA-F, IFI16, IFI27, IFNAR1, IGLL1, IL2RA, IRF1, IRF9, LAIR1, LEAP2, LGALS3, LILRA1, LILRA4, LILRA5, LILRB2, LILRB3, LILRB4, MAP4K2, MASP1, MBL2, MX1, OASL, PSMB4, PSMB9, PSME2, RFX5, SGK1, SOAT1, SOCS2, SOCS3, TAP1, TRIM22, TRIM34
